Gene lists read by software from the paper's tables and supplementary files (Rummagene). Names were converted to human gene symbols, whatever the organism studied; row order is not kept.

Genes (170): ABCC10, ACADS, ACTA1, ADAM30, ADIPOR2, ADSS1, AFG3L2, AKAP6, ANGPTL4, ANKLE1, AP4S1, AQP10, ARAP2, ARF6, ARHGAP5, AURKA, BABAM1, BAP1, BGLAP, BICC1, C10orf90, CACNA1D, CACNA2D3, CADM2, CALR3, CCDC60, CCNT1, CD9, CDKL1, CGB7, CGB8, CHDH, CIDEA, CIPC, CLMP, CNTNAP5, CSGALNACT2, CTNNA3, CTXN2, DCTN6, DIRAS1, DLK2, DMAC2L, DNAH1, DNAJC4, DOT1L, DPP10, DYRK1A, EDN3, EHBP1, ELSPBP1, ENPP4, ENPP5, EXOC1, F10, FAM217B, FERMT3, FIRRM, FZD4, G2E3, GALK2, GHR, GLI1, GNG7, GP6, GRIN2B, HEYL, INTS6, IQCF1, KANSL2, KRT5, KRT6A, KRT6C, KRT79, KRT83, KRT84, KRT85, KRT86, L2HGDH, LACC1, LARGE1, LRMDA, LRRC45, LYZL6, MACROD1, MAGEL2, MAGI1, MAP4K5, MAT1A, MDM4, MED26, METTL18, MICAL2, MITF, MTCH1, NOTCH2, NPAS3, NR2F6, NUBPL, NUP133, OCA2, OR11H4, OR4C13, OR4K14, OR4K17, OR4L1, OR4N5, PARG, PARP2, PARVA, PDC, PEX12, PGBDF, PHACTR1, PHACTR3, PHF7, PLK2, PM20D1, PMF1-BGLAP, PPCS, PPP1R3D, PROM2, PTCHD3, PTPRM, RASGEF1A, RBFOX1, RCAN2, RDH13, REEP1, RET, RGS10, RNASE11, RNASE9, ROBO1, ROBO2, SAV1, SBF1, SCFD1, SFMBT2, SFTPD, SGTA, SHLD2, SLC30A9, SLC39A3, SMIM10L1, SOCS6, SSC5D, STX1B, SYCP2, SYN3, TEP1, THOP1, THSD1, TMTC4, TSKS, TTC5, TUBB6, UBE2G2, UNC119B, USHBP1, VCAM1, VPS36, VSTM2B, WDR62, ZBTB14, ZKSCAN8, ZNF207, ZNF554, ZNF555, ZNF556
Column: 12859_2020_3511_MOESM2_ESM.csv--GENE
Caption: Additional file 2 The TS and the other comparison methods are applied to the UKB data

Genes (203): ACADS, ADGRE1, ADSS1, AHNAK2, AKAP6, AKT3, ALG11, ANKRD11, ANP32E, AP4S1, APH1A, ARHGAP5, ARL15, ARNT, AURKA, BGLAP, BMI1, C12orf42, C7orf57, CA14, CACNA2D3, CADM2, CAT, CCDC61, CDH19, CDH23, CDH26, CELF2, CEP170, CEP170B, CIPC, CLBA1, CLDN7, CNTF, CNTNAP5, COCH, COMMD3, COMMD3-BMI1, CPNE7, CPPED1, CST7, CTNNA3, CTSK, CTXN2, CXCL13, DACT3, DEFB108B, DEFB115, DIAPH3, DLGAP1, DMAP1, DPEP1, DPP10, DPYD, DSTYK, DTD2, DTWD1, DUXA, ECM1, EDN3, ELSPBP1, ETV1, EXOC1, FAM107A, FAM184B, FAM3D, FARS2, FBLN2, FIRRM, FLRT1, FLT3LG, FOXA1, FOXA3, FST, FZD4, G2E3, GALK2, GLI1, GMDS, GP6, GPHN, GPR17, GPR33, GRM7, GZMH, HEATR5A, HIF3A, HMOX1, IGFBP7, IGFL1, IGFL4, IL21R, IL4R, IQCF1, IRF2BP1, JAGN1, KCNC1, KCND3, KCNJ11, KCNN3, KDM4A, KIR2DL4, KLHL42, KRT79, KRTAP5-7, LIG4, LIMS3, LRRC45, LRRC8C, LYRM4, MACROD1, MAGEL2, MALL, MALRD1, MAT1A, MDM4, METTL18, MLNR, MMP28, MRPS21, MTCH1, MTLN, MUC22, MYO7B, MYPOP, MYT1L, NDUFS4, NFE2L3, NICOL1, NIPBL, NKAIN1, NLRP2, NMS, NOVA1, NPAS3, NPHP1, NPIPA8, NUBPL, NUCB2, ODAD2, PCDH9, PEX12, PGBDF, PGLYRP1, PKD1L1, PMF1-BGLAP, PPCS, PPP5C, PRKD2, PRPF3, PTPRF, RABGGTA, RBBP5, RBFOX3, RDH13, REEP1, ROBO1, ROBO2, ROCK1, RSPH6A, RUVBL2, SBF1, SCFD1, SDCCAG8, SERP2, SFTPD, SHISAL2B, SHLD2, SLC12A6, SLC30A9, SLC45A1, SLC46A1, SMIM10L1, SNX18, SOCS6, SOX5, SP8, SPATA31A5, SPATA33, STRN3, STXBP6, SYMPK, SYN3, TARS2, TBC1D22A, THRB, TMTC4, TPM1, TSKS, UBE2G2, UNC119B, UPP1, USHBP1, VPS35L, VPS45, WDR62, ZBTB14, ZIM3, ZKSCAN8, ZNF23, ZNF565, ZWINT, ZZEF1
Column: 12859_2020_3511_MOESM1_ESM.csv--GENE
Caption: Additional file 1 The TS and the other comparison methods are applied to the SCZ data

Paper: PMC7199321
